Paper: PMC8630036
Gene lists read by software from the paper's tables and supplementary files (Rummagene). Names were converted to human gene symbols, whatever the organism studied; row order is not kept.

Column: 41419_2021_4407_MOESM2_ESM.docx-0-Gene_name
Caption: mechanisms are involved in processes controlling cellular plasticity [32]. mRNA-seq identified 63 down-regulated and **1**  Supplemental data - clean
Genes (355): AIRE, ARID1A, ARID4A, ARID4B, ASF1A, ASF1B, ASH1L, ASH2L, ASXL1, ASXL2, ASXL3, ATAD2, ATAD2B, ATRX, ATXN7, ATXN7L3, BAZ1A, BAZ1B, BAZ2A, BAZ2B, BMI1, BPTF, BRD1, BRD2, BRD3, BRD4, BRD7, BRD8, BRD9, BRDT, BRMS1, BRMS1L, BRPF1, BRPF3, BRWD1, BRWD3, CARM1, CBX1, CBX2, CBX3, CBX4, CBX5, CBX6, CBX7, CBX8, CDC73, CDY1, CDY1B, CDY2A, CDY2B, CDYL, CDYL2, CECR2, CHAF1A, CHAF1B, CHD1, CHD1L, CHD2, CHD3, CHD4, CHD5, CHD6, CHD7, CHD8, CHD9, CREBBP, CTR9, CXXC1, DIDO1, DMAP1, DNMT1, DNMT3A, DNMT3B, DNMT3L, DOT1L, DPF1, DPF2, DPF3, DPY30, DZIP3, EED, EHMT1, EHMT2, ELP3, EP300, EP400, EPC1, EPC2, EZH1, EZH2, FANCL, FBXO10, FBXO11, G2E3, GADD45A, HAT1, HCFC1, HDAC1, HDAC10, HDAC11, HDAC2, HDAC3, HDAC4, HDAC5, HDAC6, HDAC7, HDAC8, HDAC9, HIRA, HLTF, ING1, ING2, ING3, ING4, ING5, INTS12, JADE1, JADE2, JADE3, JARID2, JMJD1C, JMJD4, JMJD6, JMJD7, JMJD8, KAT2A, KAT2B, KAT5, KAT6A, KAT6B, KAT7, KAT8, KDM1A, KDM1B, KDM2A, KDM2B, KDM3A, KDM3B, KDM4A, KDM4B, KDM4C, KDM4D, KDM4E, KDM5A, KDM5B, KDM5C, KDM5D, KDM6A, KDM6B, KDM7A, KDM8, KMT2A, KMT2B, KMT2C, KMT2D, KMT2E, KMT5A, KMT5B, KMT5C, L3MBTL1, L3MBTL2, L3MBTL3, L3MBTL4, LEO1, LRWD1, MBD1, MBD2, MBD3, MBD4, MBD5, MBD6, MBTD1, MECP2, MEN1, MGMT, MLLT10, MLLT6, MORC3, MORC4, MORF4L1, MORF4L2, MPHOSPH8, MSL3, MTA1, MTA2, MTF2, MYSM1, NAP1L1, NAP1L2, NAP1L3, NAP1L4, NAP1L5, NAT10, NCOA1, NCOA2, NCOA3, NSD1, NSD2, NSD3, OGT, PADI2, PADI4, PAF1, PAGR1, PAXIP1, PBRM1, PCGF1, PCGF2, PCGF3, PCGF5, PCGF6, PHC1, PHC2, PHC3, PHF1, PHF10, PHF11, PHF12, PHF13, PHF14, PHF19, PHF2, PHF20, PHF20L1, PHF21A, PHF21B, PHF23, PHF3, PHF5A, PHF6, PHF7, PHF8, PHIP, PHRF1, PRDM1, PRDM10, PRDM11, PRDM12, PRDM13, PRDM14, PRDM15, PRDM16, PRDM2, PRDM4, PRDM5, PRDM6, PRDM7, PRDM8, PRDM9, PRMT1, PRMT2, PRMT3, PRMT5, PRMT6, PRMT7, PRMT8, PRMT9, PROM1, PYGO1, PYGO2, RAG2, RBBP4, RBBP5, RBBP7, RING1, RIOX1, RIOX2, RNF168, RNF2, RNF20, RNF40, RNF8, RSF1, RUVBL1, RUVBL2, RYBP, SCMH1, SCML2, SET, SETD1A, SETD1B, SETD2, SETD3, SETD4, SETD5, SETD6, SETD7, SETD9, SETDB1, SETDB2, SETMAR, SFMBT1, SFMBT2, SGF29, SHPRH, SIN3A, SIN3B, SIRT1, SIRT2, SIRT6, SIRT7, SMARCA1, SMARCA2, SMARCA4, SMARCA5, SMARCAD1, SMARCAL1, SMARCB1, SMARCC1, SMARCC2, SMARCD1, SMARCD2, SMARCD3, SMARCE1, SMYD1, SMYD2, SMYD3, SMYD4, SMYD5, SP100, SP110, SP140, SP140L, SRCAP, SSRP1, SUPT16H, SUPT6H, SUPT7L, SUV39H1, SUV39H2, SUZ12, TADA3, TAF1, TAF1L, TAF3, TAF8, TDRD3, TET1, TET2, TET3, TRIM24, TRIM28, TRIM33, TRIM66, TRRAP, UHRF1, UHRF2, USP22, UTY, WDR5, WDR82, ZCWPW1, ZCWPW2, ZMYND11, ZMYND8

Column: 41419_2021_4407_MOESM2_ESM.docx-0-Gene_ID
Caption: mechanisms are involved in processes controlling cellular plasticity [32]. mRNA-seq identified 63 down-regulated and **1**  Supplemental data - clean
Genes (351): AIRE, ARID1A, ARID4A, ARID4B, ASF1A, ASF1B, ASH1L, ASH2L, ASXL1, ASXL2, ASXL3, ATAD2, ATAD2B, ATRX, ATXN7, ATXN7L3, BAZ1A, BAZ1B, BAZ2A, BAZ2B, BMI1, BPTF, BRD1, BRD2, BRD3, BRD4, BRD7, BRD8, BRD9, BRDT, BRMS1, BRMS1L, BRPF1, BRPF3, BRWD1, BRWD3, CARM1, CBX1, CBX2, CBX3, CBX4, CBX5, CBX6, CBX7, CBX8, CDC73, CDY1, CDY1B, CDY2A, CDY2B, CDYL, CDYL2, CECR2, CHAF1A, CHAF1B, CHD1, CHD1L, CHD2, CHD3, CHD4, CHD5, CHD6, CHD7, CHD8, CHD9, CREBBP, CTR9, CXXC1, DIDO1, DMAP1, DNMT1, DNMT3A, DNMT3B, DNMT3L, DOT1L, DPF1, DPF2, DPF3, DPY30, DZIP3, EED, EHMT1, EHMT2, ELP3, EP300, EP400, EPC1, EPC2, EZH1, EZH2, FANCL, FBXO10, FBXO11, G2E3, GADD45A, HAT1, HCFC1, HDAC1, HDAC10, HDAC11, HDAC2, HDAC3, HDAC4, HDAC5, HDAC6, HDAC7, HDAC8, HDAC9, HIRA, HLTF, ING1, ING2, ING3, ING4, ING5, INTS12, JADE1, JADE2, JADE3, JARID2, JMJD1C, JMJD4, JMJD6, JMJD7, JMJD8, KAT2A, KAT2B, KAT5, KAT6A, KAT6B, KAT7, KAT8, KDM1A, KDM1B, KDM2A, KDM2B, KDM3A, KDM3B, KDM4A, KDM4B, KDM4C, KDM4D, KDM4E, KDM5A, KDM5B, KDM5C, KDM5D, KDM6A, KDM6B, KDM7A, KDM8, KMT2A, KMT2B, KMT2C, KMT2D, KMT2E, KMT5A, KMT5C, L3MBTL1, L3MBTL2, L3MBTL3, L3MBTL4, LEO1, LRWD1, MBD1, MBD2, MBD3, MBD4, MBD5, MBD6, MBTD1, MECP2, MEN1, MGMT, MLLT10, MLLT6, MORC3, MORC4, MORF4L1, MORF4L2, MPHOSPH8, MSL3, MTA1, MTA2, MTF2, MYSM1, NAP1L1, NAP1L2, NAP1L3, NAP1L4, NAP1L5, NAT10, NCOA1, NCOA2, NCOA3, NSD1, NSD2, NSD3, OGT, PADI2, PADI4, PAF1, PAGR1, PAXIP1, PBRM1, PCGF1, PCGF2, PCGF3, PCGF5, PCGF6, PHC1, PHC2, PHC3, PHF1, PHF10, PHF11, PHF12, PHF13, PHF14, PHF19, PHF2, PHF20, PHF20L1, PHF21A, PHF21B, PHF23, PHF3, PHF5A, PHF6, PHF7, PHF8, PHIP, PHRF1, PRDM1, PRDM10, PRDM11, PRDM12, PRDM13, PRDM14, PRDM15, PRDM16, PRDM2, PRDM4, PRDM5, PRDM6, PRDM7, PRDM8, PRDM9, PRMT1, PRMT2, PRMT3, PRMT5, PRMT6, PRMT7, PRMT8, PROM1, PYGO1, PYGO2, RAG2, RBBP4, RBBP5, RBBP7, RING1, RIOX1, RNF168, RNF2, RNF20, RNF40, RNF8, RSF1, RUVBL1, RUVBL2, RYBP, SCMH1, SCML2, SET, SETD1A, SETD1B, SETD2, SETD3, SETD4, SETD5, SETD6, SETD7, SETD9, SETDB1, SETDB2, SETMAR, SFMBT1, SFMBT2, SHPRH, SIN3A, SIN3B, SIRT1, SIRT2, SIRT6, SIRT7, SMARCA1, SMARCA2, SMARCA4, SMARCA5, SMARCAD1, SMARCAL1, SMARCB1, SMARCC1, SMARCC2, SMARCD1, SMARCD2, SMARCD3, SMARCE1, SMYD1, SMYD2, SMYD3, SMYD4, SMYD5, SP100, SP110, SP140, SP140L, SRCAP, SSRP1, SUPT16H, SUPT6H, SUPT7L, SUV39H1, SUV39H2, SUZ12, TADA3, TAF1, TAF1L, TAF3, TAF8, TDRD3, TET1, TET2, TET3, TRIM24, TRIM28, TRIM33, TRIM66, TRRAP, UHRF1, UHRF2, USP22, UTY, WDR5, WDR82, ZCWPW1, ZCWPW2, ZMYND11, ZMYND8
